Gene lists read by software from the paper's tables and supplementary files (Rummagene). Names were converted to human gene symbols, whatever the organism studied; row order is not kept.

Genes (189): IL13, LTF, POU2AF1, BPIFA1, MMP9, IL17A, IL18, SERPINA3, JUN, IL1B, PHLDA1, HRH1, CCL11, AQP5, RNASE3, NFKB1, GCNT1, PIK3CG, MUC7, EPGN, PTGER2, BSG, BMP6, ALOX5AP, MUC4, TGFB2, MUC6, RARA, ORAI1, EPX, TRPA1, RPS6KA5, TKT, AHR, AQP1, NRP1, USH2A, NOTCH1, TSLP, SELE, TGFA, AREG, ADRB2, FOXA3, GCNT2, RPS6KA1, RBPJ, RETN, MUC5AC, ARG1, TXN, SOX1, MMP7, GPX2, RELA, MARCKS, VIP, GALNT1, IL13RA1, MAML3, PTGDR, TRPM8, PTGER3, CCL2, PLA2G10, CTSG, GSK3B, MUC2, STAT6, AKT1, P2RX4, TGFB1, HIF1A, FGFR1, NRG1, MUC5B, CREB1, GBA1, SPI1, CCL5, SATB1, MAPK14, CHI3L1, LEP, TACR2, FOS, XK, FHL2, FOXA2, CYBA, KLK1, RGS4, PTGER1, CFTR, IL4R, PDE4A, TNFRSF1A, TRPV1, CIRBP, SPDEF, SCG2, CCL24, DUOX1, FZD8, STAT3, STK11, CXCL1, SOD1, MUC8, NFKBIA, TRAF6, EGF, NPY, TBC1D5, ACTA2, CITED2, IL4, CALCA, SLC12A2, KLK11, HBEGF, CCR8, NFE2L2, IL37, PPARG, CLCA1, ADRB1, EGFR, F2RL1, CCR2, F2R, PTPN3, TFAP2A, IL18R1, GNAS, TNF, KRR1, CAT, TGFBR2, FSTL1, CAMP, MUC1, MUC19, NFKB2, CXCL8, TAC1, HDAC1, RPS6KB1, LYN, DEFA1, SP1, NTF3, IL5, PTGER4, ANO1, IL13RA2, IL9, CHIT1, MUC3A, CMA1, HRH2, CCL1, EFS, NOX4, ADAM17, SOD3, TRPV4, PTPN11, MGST2, NASP, PHF11, HES1, IL6, CYSLTR2, HMOX1, MAPK1, CTTN, ELANE, DPP10, GATA3, MAPK3, PTPN6, IL11, CD44, GC, ALOX5, TACR1, NQO1, CCL20
Column: 13020_2023_851_MOESM2_ESM.xlsx-Sheet1-Gene_Symbol
Caption: a PPI molecular network on the mechanism underlying airway mucus hypersecretion was constructed using **2**  Additional file 2: Table S1. 233 genes closely related to the airway mucus hypersecretion

Genes (61): MAPK3, AQP1, TGFB1, AKT1, CFTR, IL17A, HMOX1, NFE2L2, AHR, IL13, IL4, NFKBIA, PTPN6, HIF1A, ACTA2, PTGER2, CD44, JUN, TNF, GCNT2, NOTCH1, NFKB1, EGF, IL1B, CXCL1, SOD1, RPS6KB1, PTGER4, PDE4A, MAPK1, STAT3, AQP5, GPX2, TXN, MMP9, EGFR, LEP, ADRB2, CAT, CXCL8, FOXA2, IL6, NQO1, NOX4, ADRB1, PPARG, CREB1, MAPK14, HES1, IL5, HRH1, HDAC1, FOS, ELANE, PTPN11, SOD3, MUC5AC, RELA, RARA, CCL2, ALOX5
Column: 13020_2023_851_MOESM4_ESM.xlsx-Sheet1-Gene_name
Caption: by LHQK in our AECOPD model (Fig. 3A–D). Further, a compound-target (C-T) network between 1**4**  Additional file 4: Table S3. Compound-target (C-T) network for 61 overlap targets

Genes (768): MAP1LC3B, CAT, HSP90AA1, NR1I2, EI24, KCNH2, ALOX15, CA6, SUPT20H, HDAC5, LYPLA2, CCNB2, S1PR2, NR1H3, NFKBIA, PTGER2, AFP, GCNT2, YWHAG, GADD45A, PRKCB, PTP4A3, CXCL8, MACF1, MTTP, KDM4E, KDM3A, SOAT1, IFNA2, CDKN1B, FOXO1, PTPRS, HPSE, NDUFA10, ADRA1B, ELAVL3, CYP1A2, ATM, RAC1, NOX4, NDUFC1, TUBA3D, FBN1, ALDH3A2, SLC5A2, EIF2S1, SLC6A2, GPT, PSMB5, FOS, ESR2, NDUFB10, POLI, HTR1B, MAP2K6, CBR1, CBX1, POLK, KDM5A, FSHR, RBBP9, XDH, RECQL, ALPI, CYP7A1, ALKBH2, ROCK2, NDUFA1, PTGES, TUBA1B, PIK3R1, ADRB2, NDUFA5, PTPN22, GAS2, EHMT2, TDP1, FADD, STK17B, NFKB1, TYMS, SENP6, KDM4C, TOP1, PTPN1, SEC14L4, PLOD3, NDUFB9, HDAC8, HSPB1, BAZ2B, MGST1, CDK13, EIF2B1, CA14, FGB, NDUFB4, FUT7, NDUFA13, TXNL4B, CCL3, CYP1A1, TNNT2, ZFP37, TEK, HRAS, MT-ND5, PLA2G7, NDUFA6, ABCB11, KRT19, CD22, CFTR, COL2A1, BCL2L1, CYP2E1, CREB1, HNF1A, NOS3, OPRK1, MGMT, CA7, CDC25B, PPP2CA, CCR6, TYR, CDKN1C, BMP2, AKR1C3, PPP1R1C, CYP19A1, ESRRA, SLC10A1, ODC1, FTO, MYC, ORM1, SAE1, NDUFA9, GRK6, CHRM5, FASLG, CTSK, SLC11A2, TUBB1, IL1A, CYP27A1, TPMT, BFAR, VDR, PLIN5, IL13, ROS1, TTR, MTOR, PRKCD, ACP1, CDKN1A, EGR1, FDPS, ANTXR2, POLH, NDUFB2, GPR35, PRKAG3, CHEK2, HIF1AN, CASP1, FGF2, PRMT1, PPP2R1A, FSHB, MMP12, GPX2, HLCS, UGT1A9, ANGPT1, HSD17B1, BAMBI, LEPR, TJP1, JUND, MT-ND1, UGT1A10, CCL2, PTPN6, GRM4, PDGFRB, ADRA1D, NPPB, HSPE1, PLIN1, SENP8, UGT1A3, THRB, GSK3A, TNKS, TUBB, MC1R, SIX1, GAPDH, NDUFS7, CIDEC, NTMT1, ABCC1, XRCC1, CYGB, APEX1, HIF1A, GSTP1, GSTO1, FOLH1, BCL2, NDUFB3, KDM1A, MAPK8, MT-CO1, MPG, LGALS9, PRKAG2, SULT1A1, TYRP1, ELANE, HACD3, LRP1, SIRT5, ATF6, CYP3A5, AQP1, TUBB2B, CDK6, TRAF1, OPRD1, FEN1, CA1, TRPV2, PTAFR, ST6GAL1, HTR2A, ICAM1, SOD1, CTSD, SLC1A2, MAP2, PRKAA1, DHCR7, LCAT, GOLGA3, AKR1B1, KCNQ1, HDAC2, CHIA, ADRB1, PRIMA1, IFNG, CYP17A1, GALR3, HRH1, MT-CO2, CA5B, SNU13, CD81, CCNA2, CYP3A4, RARA, SLC28A3, AQP5, PRDX6, CSNK2A2, CYP2C19, OPRM1, SERPINE1, TXN, GPX1, PARP1, ERO1A, F10, PCNA, HTR1E, UGT1A7, DDIT3, PLA2G1B, PAFAH2, BAG5, MMP2, PPARG, CYP7B1, SLC22A6, ITPR1, PLAU, TERT, GSR, AMY1A, MT-ND6, RB1, MAP1LC3A, COXFA4, BAK1, DNAJB1, YY1, CS, UGT1A1, COPS5, HCRTR1, NDUFB5, NDUFV3, IL2, MT-ND4L, NDUFAF3, GJB2, ADK, ALDH1A1, TUBB4A, PDE4A, IL15, CALM1, UGT2B7, AKT1, RAF1, EED, GCLM, COL3A1, CSNK2A3, NSD2, TPT1, AKR1C4, NDUFV1, CA3, NDUFA8, SLCO2B1, TNFRSF25, HTR3A, HSD11B2, MIF, CYP2B6, IGF2R, P4HB, AKR1B10, MMP9, PTK2, NDUFAF1, SEC62, FBN2, COL1A2, JAK1, SRC, HEY1, MDM2, ARG2, PPP2CB, MPHOSPH8, HAS1, SLCO1B1, NDUFS1, NR1I3, CDK2, ST8SIA1, NFKBIB, PTGER4, PTPN2, IL5, PIP4K2A, ABCC4, ERN1, TGFB1, SLC22A3, FBP1, IDO1, CHRM4, MAPK1, HDAC3, CD44, NR2F2, NDUFA7, DNMT3B, FAS, ITGA4, RIPK2, FPGS, VCAM1, HES1, RELA, PRKAG1, NDUFC2, SOD3, RCN2, JAG1, ACLY, BACE1, GABRA1, DGKA, QDPR, MAOB, NCOA2, NMUR2, CBS, MYD88, MAPK7, PRKAA2, MUC5AC, CCND1, ABCG2, DPP9, NDUFB11, GRK2, HEY2, ABCB1, MCL1, NDUFS8, VDAC1, CYP1B1, STK33, NDUFV2, ATF4, CIB1, PGD, AR, RAD23A, TAS2R31, MYLK, EIF2AK3, TFEB, KDM5B, CES2, SENP7, HDAC9, ALOX5, TOP2A, MAP2K1, CASP6, CHRM3, GCLC, PRKCE, PIK3C3, IL17A, KRT5, CYP21A2, UGT2B15, AOC3, DRD5, SGPP2, CA4, SQSTM1, ELK1, IL4, TXNIP, HSD17B3, NDUFB6, PIM2, CASP8, FN1, LEP, HSD17B2, SOD2, SIGMAR1, ELAVL1, SIRT1, DYNC1H1, PECAM1, JUN, HK2, NOTCH1, PTGS1, KDM5C, HDAC10, BRD4, ALPL, SMCP, EP300, GCK, SLC22A2, ABCB4, ACTA2, KIF11, F3, TCF4, HKDC1, HSD3B1, GRM2, H2AX, GRN, FABP9, SEC14L2, CYP2C9, BAX, PDE3A, PTPN7, TCFL5, PTPRC, CDH1, HP, STS, SRD5A2, DHFR, PPARGC1A, NDUFA12, RETREG1, HTR4, NR1H4, CYP2D6, HAVCR1, TNF, NKX6-2, NR3C2, CNR1, RARB, EGFR, MT-ND4, PRKCG, PRSS2, PIM1, SLC5A4, HDAC7, TXNRD1, HNF4A, VEGFA, E2F5, ADRA2B, WRN, CSNK2A1, SLC37A4, NDUFB1, SLC22A8, RHOA, XBP1, SEC14L3, PGR, RAG1, ACVRL1, MGAM, ROCK1, LHB, RORC, DCT, PTPN11, TRAF2, CYLD, HSPD1, FOXA2, APOBEC3G, TRADD, HMOX1, SELL, NDUFA3, LMNA, MAP2K2, ALOX12, SYK, NDUFAB1, NDUFAF2, RBBP8, SHBG, TP53, ABCC6, STAT3, GSTA1, TMPRSS6, KDM2A, ALB, ATP1A1, FGF1, PRKCA, MT-ND2, NPR1, DRD2, DUSP3, EGF, MAPK3, LIG1, NFE2L2, NDUFA11, SLC5A1, HMGCR, POLB, TOP2B, KDM4D, TNC, DNMT1, NDUFB7, TUBA4A, ARID3A, NDUFS4, CHRM1, GSTM3, LEF1, MAPK14, CA13, RXRA, IL10, PREP, TSGA13, SOAT2, TNKS2, ABCC2, EIF4H, NR1H2, LPL, CA5A, FASN, MAPK9, HDAC11, ERAP1, ATF2, LYPLA1, TUBA1C, RET, TLR4, BIRC5, LPO, GLO1, DYRK2, MMP13, ERBB2, MAP2K5, PSMB1, COMT, GOT1, LGALS3, CACNA1B, MT-ND3, CASP9, CTDSP1, RTN3, COXFA4L2, CANX, CA12, MYOC, OMA1, SLC2A4, CXCL1, CASP3, MITF, BCL2A1, AHR, NDUFS6, AURKB, RPS6KB1, PRM3, ESR1, ACTA1, HDAC1, MAOA, DRD1, NLRP3, PIN1, TSHR, CSNK2B, SLC47A2, PPM1D, PIK3CA, IL6, MPO, KDM4A, SPHK1, STAR, NDUFAF4, PGAM1, BLM, GFER, IL1B, KLK2, F2, PRKAB2, ALDH1B1, CA2, CELSR3, TUBA3C, GLI3, HSD17B10, NDUFS2, DSG3, HSD11B1, AQP3, PLAA, PPIA, KCND3, PKM, ACHE, CXCR6, TLR9, TBCC, G6PD, MAPK10, NDUFA2, CDK4, JAK2, NR3C1, THPO, SLC2A2, CAMK2A, VEGFC, ADRA2C, APP, PDGFRA, CXCL12, BECN1, NOS2, NR0B2, PTGS2, CNR2, THRA, PDCL, NDUFS3, NAT1, MMP1, PIK3CD, CES1, GLS, GABRG2, RARG, USP27X, CHRNB4, MAPT, AGT, ALDH1A2, MAP3K7, OCLN, MAP2K4, IKBKG, IGSF11, CASP12, RPS6, TUBB4B, GABRB1, TUBA1A, ADRA2A, CA9, PPP5C, COL1A1, STIP1, ABCC3, UGT1A8, PRKAB1, PTGFR, TUBB2A, NDUFS5, NDUFB8, TNNI3, CHRM2, UBE2I, HDAC4, EPHX2, PDGFB, CXCL2, PDE4B, AKR7A3, CLK1, HSP90AB1, RORA, VIM, ADAM10, BID, NQO1, TNNC1, TLR3, LYZ, FABP5, HDAC6, CYP8B1, CDC42, TUBB3, MPL, HSPA5, LAPTM5, TAOK3, NR2E3, SELP, ITGB2
Column: 13020_2023_851_MOESM3_ESM.xlsx-Sheet1-Gene_name
Caption: hypersecretion (Fig. 8A). Based on the node importance parameter, IL6, AKT1, TNF, IL-1β, PPARG, MAPK**3**  Additional file 3: Table S2. Component target profiles from multiple sources for compound-target (C-T) network construction

Paper: PMC10623880
